Source: Rummagene, which extracts columns of genes from supplementary tables. Genes are given as human symbols even where the study used another organism, and not in the table's order.

Genes (5): ACTB, SLC11A2, SLC39A8, TF, TFRC
Column: 11064_2015_Article_1737.nxml--Transcript
Caption: RNA sample. Real-time PCR was performed using TaqMan Gene Expression Assays listed in Table **2**  TaqMan gene expression assays used for real-time PCRTFTFRCSLC11A2SLC39A8ACTB

Paper: PMC4773475
